Paper: PMC8957044
Source: Rummagene, which extracts columns of genes from supplementary tables. Genes are given as human symbols even where the study used another organism, and not in the table's order.

Column: main.nxml--Analysis
Caption: data and statistical evidence underlying the associations with these 14 genes are provided in **Table 5**  Candidate CHD-related MEGsCTDCHOPKDM4AKHDC3LRNF2TRIP13LVOTDCDC20CDX2DNMT3AIGF2BP2KMT2DPUM1SMARCA4CTD + LVOTDCTCF
Genes (13): CDC20 CDX2 CTCF DDIT3 DNMT3A IGF2BP2 KDM4A KHDC3L KMT2D PUM1 RNF2 SMARCA4 TRIP13
